Paper: PMC9462980
Source: Rummagene, which extracts columns of genes from supplementary tables. Genes are given as human symbols even where the study used another organism, and not in the table's order.

Column: CMMI2022-1121312.nxml--Gene
Caption: correlation between the key genes and the degree of CRC metastasis are shown in **Table 2**  P values of key genesAPOHHPDHPXC6CFHR5SLC2A2ITIH1CPF9TTRAMBPKING1F2CPB2GCHRGAHSGSERPING1
Genes (17): AHSG, AMBP, APOH, C6, CFHR5, CP, CPB2, F2, F9, GC, HPD, HPX, HRG, ITIH1, SERPING1, SLC2A2, TTR
